Gene lists read by software from the paper's tables and supplementary files (Rummagene). Names were converted to human gene symbols, whatever the organism studied; row order is not kept.

Genes (8): AKT1 CASP3 EGFR IL6 STAT3 TNF TP53 VEGFA
Column: medi-101-e31023.nxml--Gene; medi-101-e31023.nxml--Target_protein
Caption: TP53, IL6, VEGFA, EGFR, CASP3, STAT3, and TNF, and the results were promising. Table **9**  Docking binding energies of Buyang Huanwu Decoction core compounds and core targetsHederageninAKT1TP53IL6VEGFAEGFRCASP3STAT3TNF

Genes (10): DDX5 DHX9 H4C8 H4C9 HNRNPK HNRNPM NUCLEOLIN PABPC1 SYNCRIP TUBB
Column: medi-101-e31023.nxml--Name

Paper: PMC9542821
